Paper: PMC2751631
Source: Rummagene, which extracts columns of genes from supplementary tables. Genes are given as human symbols even where the study used another organism, and not in the table's order.

Column: v1.xml-Table_I-Gene
Genes (14): BCR, CTSS, EBF3, GALP, LMNA, MINDY1, MYH13, PCK1, PGBD1, SMAD3, TCF7L2, TNK1, TRAK2, UBD
